Gene lists read by software from the paper's tables and supplementary files (Rummagene). Names were converted to human gene symbols, whatever the organism studied; row order is not kept.

Genes (615): ABCD3 ACSL1 ACSL3 ADAMTS20 ADGRG1 ADIPOR2 AFF1 AGO1 AHCTF1 AKT2 AKT3 ANGPT1 ANK1 ANK2 ANK3 ANKRD17 AP2A2 APOLD1 APP AQP11 AR ARAF ARF6 ARHGAP26 ARHGAP5 ARHGEF1 ARL8B ATF2 ATF4 ATM ATN1 ATP1A2 ATP1B1 ATP1B2 ATP2B1 ATP5F1D ATRX ATXN1 ATXN2 AXIN2 B2M BACE1 BAD BARHL1 BAZ1B BCL11B BCL2 BCL6 BDNF BGN BICD1 BIN1 BPGM BPNT2 BRD2 BRD4 BTAF1 BTG1 C1QA C2CD3 CA2 CACNA1A CACNA1C CACNA1H CACNA2D1 CACNA2D2 CACNB1 CACNB2 CACNB4 CACNG3 CALM3 CAMK2A CAMK4 CANX CAPZA2 CASK CASQ1 CAT CAVIN2 CBL CBLL1 CCBE1 CCM2 CCN1 CCN2 CCND1 CCND2 CD24 CD247 CDH6 CDKN1A CEBPB CEBPD CEND1 CERS1 CFL1 CGA CHD2 CHN2 CISD2 CLASP2 CLCN3 CLCN5 CLDN1 CLINT1 CLTA CLTC CNOT1 CNOT3 CNOT4 CNP CNTFR CNTNAP2 COL13A1 COL1A1 COMT COPA COQ8A COX10 COX15 CPEB1 CPSF7 CPT1A CPT2 CREB1 CRHR1 CRISPLD2 CRLF1 CRYAB CSF1R CSNK2A1 CSNK2A2 CSTF3 CTNNA2 CTNND2 CXADR CYP1B1 DBP DCC DCLK1 DDC DGAT2 DICER1 DKK3 DLC1 DLG4 DLL3 DMD DNAJC5 DNAJC6 DNM1L DOCK4 DSP DST DTX3L EDIL3 EDN3 EFNA5 EFNB1 EFNB2 EHD1 ELAVL1 ELF1 ENAH EPAS1 EPB41L3 EPHA4 EPHA5 EPHB2 EPS8 ERBB4 ERBIN ERRFI1 ETV1 ETV6 EWSR1 EXOC4 EXT1 EYA3 F2R F3 FBXL5 FGFRL1 FKBP8 FLNB FLOT2 FLT1 FOXN3 FOXO1 FOXP2 FRAS1 FUT9 FXYD2 FZD2 FZD8 GAB1 GABRA1 GABRA2 GABRA4 GABRG3 GAL GALC GALNT2 GAS1 GCLC GFAP GH1 GHR GHRHR GJA1 GJB1 GLRX GNAQ GNB1 GOPC GPC3 GPD2 GPR34 GRIA1 GRID2 GRIK2 GRIP1 GRK5 GRM3 GRSF1 GSDME GSK3B GSN GSTZ1 HDAC2 HDAC5 HDAC9 HERC1 HES5 HEXIM1 HIF1A HIPK3 HLA-DQA1 HMGB1 HMOX1 HNRNPDL HOPX HSP90B1 HSPA1B ID4 IDS IFIT1 IGF1R IGF2 IL1RAPL1 IL6ST ING5 ISLR2 ITCH ITGA10 ITGAV ITGB8 ITPR1 JARID2 JUP KCNA1 KCNAB2 KCNB1 KCNC1 KCND2 KCND3 KCNJ10 KCNJ9 KCNK3 KCNMA1 KCNQ1 KCNQ5 KHSRP KIF5B KIF5C KITLG KLF4 KLF7 KLF9 KMT2A KMT5C KPNA1 KPNB1 KRIT1 LAMB2 LAMP2 LARGE1 LATS2 LCN2 LEF1 LGI3 LHB LHX3 LIAS LIMS2 LIPE LMNB1 LMO4 LPCAT1 LRWD1 LTN1 LYNX1 MAGI2 MAL MALT1 MAP1B MAP2 MAP2K4 MAP2K7 MAP3K11 MAP3K5 MAP3K7 MAP6D1 MAPK10 MAPK8 MAPT MBP MCHR1 MCM2 MED1 MEF2A MEF2C MERTK METAP1 MGAT2 MGP MICAL1 MID1 MLLT3 MOBP MTMR14 MTPN MTSS1 MYCN MYO1D NAB1 NBEA NBR1 NCALD NCAM1 NCAN NDEL1 NDRG1 NEDD4 NFIA NFKBIA NHERF1 NHERF2 NISCH NKX2-2 NOTCH1 NOTCH4 NPAS4 NR1D2 NR2F1 NR2F2 NR3C1 NR4A2 NRCAM NRXN1 NRXN3 NSD2 NTRK2 NUCB2 NUCLEOLIN NUDT7 NUS1 OGA OPA1 OPHN1 OXCT1 PABPN1 PACSIN1 PAFAH1B1 PAIP1 PAM PAN3 PBX1 PBX3 PCDH9 PCSK1 PCSK2 PDE4D PDE7B PDLIM5 PDLIM7 PDPK1 PEX19 PEX5 PEX5L PFDN1 PFN1 PHF21A PHIP PIK3R1 PIKFYVE PINX1 PIP5K1A PIP5K1B PKIA PLA2G3 PLCG1 PLCL1 PLOD3 PLP1 PLPP3 PLTP PNPLA2 POLD2 POMC POU3F1 POU3F2 POU3F3 PPARA PPIG PPP1R16B PPP1R1A PPP1R2 PRDX1 PREPL PRICKLE2 PRKAG1 PRKCA PRKCB PRKCZ PRKG2 PRL PROM1 PRPF40B PRRX1 PTCH1 PTEN PTGDS PTGS1 PTK2 PTK6 PTPN4 PTPRB PTPRD PTPRF PTPRS PTTG1 PURB QKI RAB14 RAB23 RAB27B RAB3GAP2 RABGAP1 RAD23B RAE1 RANBP2 RAPGEF4 RASGRP3 RBBP4 RBM28 RCAN2 RGS4 RGS5 RIMS2 RIOX1 RNASEL RND3 RNF8 ROCK1 RORA RORB ROS1 RPGRIP1 RPL17 RPLP0 RPS6 RPS6KB1 RTN4 RUVBL2 RXRA SALL1 SCAF11 SCAI SCARB1 SCHIP1 SCN8A SCP2 SDF4 SDHA SEC23IP SEMA3F SEMA5A SFPQ SFRP1 SGK1 SH2B2 SH3D19 SH3KBP1 SHROOM2 SLC12A5 SLC12A6 SLC16A6 SLC17A6 SLC19A2 SLC1A3 SLC23A2 SLC24A2 SLC25A13 SLC25A17 SLC26A8 SLC29A3 SLC2A1 SLC2A4 SLC39A2 SLC43A2 SLC4A4 SLC6A4 SLC6A5 SLC8A1 SLCO4A1 SLIT2 SMARCAD1 SMG6 SOD2 SORBS1 SORBS2 SOX10 SOX11 SOX2 SOX9 SPHK2 SPIRE1 SPP1 SPPL3 SPRED2 SPRY4 SPTBN1 SPTLC2 SRC SRSF10 SRSF2 SRSF6 SSBP2 ST3GAL6 STAT3 STK26 STN1 STXBP3 SUFU SULT1A1 SUPT16H SVOP SYNE1 SYP SYT1 SYT7 SYTL2 TAF1 TANC2 TAOK3 TBC1D8 TCF7L2 TESC TGFB3 TGFBR2 TGFBR3 TGM2 TIMM44 TK2 TLL1 TLN1 TLR2 TMPRSS6 TMSB10 TMX4 TNKS2 TOMM70 TOPORS TP53BP2 TRA2A TRIM9 TRPS1 TSC22D3 TSPAN2 TTC19 TTR TUT4 TYROBP UBE2R2 UBE3A UBXN1 UCHL1 UMPS USP14 USP3 UTRN VAMP2 VANGL1 VIT WASF2 WBP4 WWC1 WWOX XAB2 XIAP XRN1 YBX1 YBX3 ZBTB16 ZEB1 ZEB2 ZFHX3 ZFP36L2 ZIC1 ZIC3 ZMIZ1 ZNF384 ZNF592 ZW10
Column: pone.0082435.s005.xlsx-EtOH_Responsive_GeneOntolo-Unnamed_10

Genes (572): AACS ABCD3 ACSL1 ACTR1A ADAMTS20 ADAMTS4 ADGRG1 ADIPOR2 AKAP10 AKT3 ALDH1A1 ANGPT1 ANK2 ANK3 ANKRD17 APP AQP11 AQP4 AR ARAF ARAP3 ARF6 ARHGAP26 ARHGAP5 ARHGEF1 ARHGEF10 ARHGEF40 ARSB ATE1 ATF2 ATF4 ATL3 ATM ATP1A2 ATP1B1 ATP1B2 ATP2B1 ATP2C1 ATP5F1D ATRX ATXN1 ATXN2 AXIN2 B2M BACC1 BAD BAZ1B BCL11B BCL2 BCL6 BDNF BICD1 BIN1 BPNT2 BRD2 BTG1 BTG2 C1QA C4BPB CA2 CACNA1A CACNA1C CACNA2D1 CACNA2D2 CACNB1 CACNB4 CACNG3 CADM2 CAMK2A CAMK4 CAMKK2 CANX CAPZA2 CASK CASQ1 CAT CBL CBLB CCBE1 CCN1 CCND1 CCND2 CCNG1 CCNL1 CD247 CD9 CDC14B CDC73 CDH10 CDH6 CDK14 CDKAL1 CDKN1A CEBPB CEBPD CELF1 CGA CHL1 CHM CILK1 CISD2 CIT CLASP2 CLCN3 CLCN5 CLDN23 CLDN9 CLINT1 CLTA CLTC CNBP CNOT3 CNP CNTFR CNTNAP2 COBL COG4 COL13A1 COL1A1 COL8A1 COPA COQ8A CPT1A CPT2 CREB1 CRLF1 CRYAB CSF1R CSNK1D CSTF2 CTNND2 CXADR DBNDD2 DCC DCLK1 DDIT4 DDR1 DKK3 DLC1 DLG4 DMD DNM1L DOCK4 DSP DUSP6 EFNB1 EFNB2 EHD1 EIF2AK4 EIF3A EIF3E ELOVL7 ENAH EPAS1 EPHA4 EPHA7 ERBIN ERRFI1 ETNK1 ETS1 ETV5 EXOC4 EXOSC9 EYA3 F2R F3 FADS2 FBXL5 FGF14 FGFRL1 FKBP8 FLNB FLT1 FOXP2 FRZB FSHB FXYD1 FXYD2 FZD8 GAB1 GABRA2 GABRA4 GABRA5 GABRD GAL GALC GALNT2 GAS1 GCLC GFAP GFRA2 GH1 GHR GHRHR GJA1 GLRB GLRX GNAO1 GNAQ GNB1 GOPC GPC3 GPC6 GPD2 GPR12 GPR85 GRIA1 GRIA3 GRID2 GRIK2 GRIP1 GSDME GSK3B GSN HADHB HBA2 HCRT HDAC2 HDAC5 HDAC9 HFE HIF1A HIF1AN HIPK3 HMGB1 HMOX1 HNRNPDL HOOK1 HOPX HSPA1A HSPE1 ID4 IDS IGF1R IL1RAPL1 IL6ST ISL1 ISLR2 ITCH ITGA10 ITGAV ITSN1 JARID2 JUN JUP KCNA1 KCNAB2 KCNB1 KCNC1 KCND2 KCNIP2 KCNJ10 KCNJ9 KCNMA1 KCNQ1 KDM6A KHSRP KIF13B KIF17 KIF1B KIF5B KIF5C KITLG KLF15 KLF3 KLF4 KPNB1 LAMP2 LARGE1 LATS2 LCN2 LEF1 LGI3 LHX3 LIAS LRWD1 LTN1 LY6E LYNX1 MAGI2 MAP1B MAP2 MAP2K7 MAP3K11 MAP3K5 MAP3K7 MAP6D1 MAPK10 MAPK8 MAPK8IP1 MAPT MBNL2 MBP MCM2 MDGA2 MED1 MEST MGAT2 MGP MID1 MIER1 MNT MOG MRPL42 MTDH MTPN MTSS1 MXI1 MYCN MYO1D NAA38 NAB1 NBEA NCAM1 NCOA2 NDEL1 NDNF NDRG1 NEDD4 NFIA NFKBIA NHERF1 NIPAL3 NISCH NKX2-2 NOTCH1 NOTCH4 NPAS4 NR2F1 NR2F2 NR2F6 NR3C1 NR4A2 NRCAM NRXN1 NRXN3 NSD2 NT5C3B NTRK2 NUCLEOLIN OGA OPA1 OPHN1 OXCT1 PAFAH1B1 PAIP1 PAM PAN3 PARP1 PBX1 PCDHB9 PCSK1 PCSK2 PDE10A PDE4B PDPK1 PDZD11 PER1 PEX19 PEX5 PFDN1 PGAP2 PGGT1B PHIP PIAS1 PIK3R1 PIP4K2C PIP5K1A PIP5K1B PKIA PLCG1 PLIN5 PLP1 PLPP3 PLPPR4 PNMA1 PNPLA2 POLD1 POMC POU3F1 POU3F2 POU3F3 PPARA PPIG PPP1R12B PPP1R9A PRDM2 PRICKLE1 PRKAG1 PRKCA PRKCB PRKCH PRKCZ PRL PROM1 PTCH1 PTEN PTK2 PTPN4 PTPRB PTPRD PTPRG PTPRN2 QKI QSOX1 RAB14 RAB23 RAB3GAP2 RAB5B RAD23A RAD23B RANBP2 RAPGEF4 RASGRP3 RBBP4 RCAN2 RERE RGS16 RGS4 RGS5 RIMS2 RND3 RNF14 RNF41 RNF8 RORA RORB ROS1 RPGRIP1 RPS6KB1 RTL1 RTN4 RUVBL2 RXRA SALL1 SALL3 SCARB1 SCN2B SCN8A SDC2 SDC4 SEMA3F SERP1 SETDB2 SFPQ SFRP1 SGIP1 SH3KBP1 SHROOM2 SHROOM3 SLC12A5 SLC12A6 SLC17A6 SLC19A2 SLC1A3 SLC23A2 SLC24A2 SLC24A4 SLC25A13 SLC29A3 SLC2A4 SLC39A2 SLC43A2 SLC4A4 SLC6A4 SLC6A6 SLC8A1 SLIT2 SMARCAD1 SNTG1 SOD2 SORBS1 SORBS2 SOX10 SOX11 SOX2 SOX9 SPHK2 SPOCK2 SPP1 SPTLC2 SRP54 SRPK3 SRSF11 STAT3 STK38 STON1 STX1A STX6 STXBP3 STXBP5 SUFU SUPT16H SVOP SYNE1 SYNGR3 SYP SYT1 SYT11 TAC1 TAF1 TAOK3 TBC1D15 TBL1X TCF4 TCF7L2 TERF2 TF TGFB3 TGFBR2 TGFBR3 TGM2 THBD THBS3 THOC7 TIA1 TIMM44 TJP2 TK2 TLE1 TLN1 TLR2 TMPRSS6 TMSB10 TNKS2 TNPO1 TOB2 TOM1L1 TOPORS TP53INP1 TRA2A TRIM23 TRIM8 TRIM9 TRPS1 TSPAN2 TTC3 TTLL7 TUT4 TXNRD1 UBE2S UBE3A UBXN1 UGCG UHMK1 UQCRB USP14 USP3 USP9X UTRN VAMP2 VANGL1 VPS53 WASF2 WBP4 WDFY3 WDR1 YBX1 YBX3 YWHAE YWHAG ZBTB20 ZDHHC13 ZEB1 ZEB2 ZFHX3 ZFP36 ZFYVE28 ZMIZ1 ZNF236 ZNF469 ZNF592
Column: pone.0082435.s005.xlsx-EtOH_Responsive_GeneOntolo-Unnamed_11

Genes (556): AACS ABCC4 ABCD3 ABI3BP ACSL1 ADAMTS20 ADAMTS4 ADCY4 ADIPOR2 AFF1 AHCTF1 AK3 AKAP10 AKT1S1 AKT3 ANK2 ANKRD17 ANO8 APP APPBP2 AR ARAF ARAP3 ARF6 ARHGAP26 ARHGAP5 ARHGEF1 ARNT2 ASAP1 ATE1 ATF2 ATF4 ATM ATP1A2 ATP1B1 ATP1B2 ATP2B1 ATP5MG ATP6V0A4 ATRX ATXN1 AXIN2 B2M BACE1 BAD BAZ1B BCL2 BCL6 BCL9 BDNF BGN BIN1 BLZF1 BRD4 BTAF1 BTG1 C2CD3 CA2 CACNA1A CACNA1C CACNA2D1 CACNA2D2 CACNB1 CACNB2 CACNB4 CACNG3 CAMK2A CAMK4 CANX CAPRIN1 CAPZA2 CASK CASQ1 CAT CBL CBLB CCBE1 CCN2 CCND1 CCND2 CD247 CD9 CDC14B CDC42EP2 CDC73 CDH10 CDH11 CDKN1A CEBPB CEBPD CERS1 CGA CGGBP1 CHD1 CHD2 CHM CIT CLASP2 CLCN3 CLCN5 CLDN5 CLINT1 CLTA CLTC CNKSR3 CNOT3 CNOT4 CNTFR CNTNAP2 COL1A1 COL9A3 COPA COX10 CPEB1 CPEB2 CPSF7 CPT1A CPT2 CREB1 CRHR1 CRYAB CSF1R CSNK1G3 CSTF3 CTNNA2 CTNND2 CXADR DBNDD2 DCC DCLK1 DCLRE1A DCLRE1B DCPS DDC DDR1 DGKZ DICER1 DLC1 DLG4 DLL3 DNAJA1 DNAJC5 DNM1L DNM3 DOCK4 DSP DST DSTN DTX3L DUSP6 DYRK1A EDA2R EDIL3 EDN3 EFNA2 EFNB1 EFNB2 EHD1 EIF2AK4 EIF3A ENDOG EPAS1 EPHA4 EPHA5 EPHA7 EPS8 ERBB4 ERBIN ERMN ERRFI1 ESCO1 ESS2 ETNK1 ETS1 EXOC4 EXOC5 EXOC6B EXOSC9 EZR F2R F3 FADS2 FASTKD4 FEZ1 FGF14 FGFRL1 FIGN FKBP5 FKBP8 FLNB FLT1 FOXN3 FOXO1 FOXP2 FXR1 FXYD2 GAB1 GABRA1 GABRA2 GABRA4 GALC GAS1 GCLC GFAP GFRA2 GH1 GHR GHRHR GJA1 GLRB GNA13 GNAO1 GNAQ GNB1 GPC3 GPC6 GPD2 GPR85 GPRASP1 GRIA1 GRIA3 GRIA4 GRID2 GRIP1 GRK5 GRM3 GSK3B GSN HADHB HBA2 HCRT HDAC2 HDAC5 HDAC9 HES5 HEXIM1 HIF1A HIF3A HIPK3 HLA-DQA1 HMGB1 HNRNPDL HOPX HOXB3 HS2ST1 HSPA1B HSPE1 ID4 IGF1R IL1RAPL1 IL6ST ISL1 ISLR2 ITCH ITGAV JUP KCNA1 KCNA3 KCNAB2 KCNB1 KCNC1 KCND2 KCNIP2 KCNJ9 KCNK3 KCNMA1 KCNQ1 KCNQ3 KIF1B KIF5B KIF5C KITLG KLF15 KLF4 KLF7 KLF9 KPNB1 KRIT1 LAMB2 LAMP2 LARGE1 LASP1 LCN2 LCP1 LEF1 LHB LIAS LIMS1 LIMS2 LIPE LITAF LMAN1 LYNX1 MAFG MAGI2 MAP1B MAP2K4 MAP2K7 MAP3K11 MAP3K7 MAPK10 MAPK8 MAPT MBNL2 MBP MCHR1 MED1 MGAT2 MGP MID1 MORF4L1 MTDH MTMR14 MTPN MTSS1 MYCN MYO1D NAA38 NARF NAV1 NBEA NBR1 NCALD NCAM1 NDRG1 NEDD4 NFIA NFKBIA NHLH2 NIPAL3 NLK NOTCH1 NOTCH4 NR2F2 NR2F6 NR4A2 NRCAM NRG3 NRXN1 NRXN3 NSD2 NTRK2 OGA OGT OPA1 OPHN1 OXCT1 P4HA1 PABPN1 PACSIN1 PAFAH1B1 PAM PAN3 PBX1 PCSK1 PCSK2 PDIA4 PDLIM7 PDZD11 PEX19 PEX5 PFDN1 PFKP PFN1 PHF21A PHIP PIAS1 PIK3R1 PIKFYVE PINX1 PIP5K1A PLCG1 PLEKHA4 PLP1 PLPP3 PLPPR4 PLTP PNMA1 PNPLA2 PNRC2 POLB POMC POU2F1 POU3F1 POU3F2 POU3F3 PPARA PPIG PPP1R16B PPP1R1A PPP1R9A PRDM2 PRDX1 PREPL PRICKLE1 PRKAG1 PRKCE PRL PRPF3 PRRX1 PSMD14 PSPC1 PTCH1 PTEN PTGDS PTGS1 PTK2 PTPN4 PTPRB PTPRD PTPRF PTTG1 QKI RAB14 RAB23 RAB3GAP2 RAB40C RAD23B RAE1 RANBP2 RAP1GDS1 RAPGEF4 RBBP4 RBM3 RBMS1 RCAN2 RFX4 RGS4 RGS7 RHOU RIMS2 RND3 RNF14 RNF8 ROCK1 RORA RORB RPL17 RPS6 RTN4 RXRA RYBP RYR3 SALL1 SCARB1 SCN8A SDC2 SDC4 SEC24C SEMA3F SERP1 SFRP1 SGIP1 SH2B2 SH3KBP1 SHC3 SHROOM2 SHROOM3 SLC17A6 SLC1A3 SLC24A2 SLC25A13 SLC25A17 SLC29A3 SLC2A4 SLC38A1 SLC39A10 SLC43A2 SLC4A4 SLC4A7 SLC6A4 SLC6A5 SLC7A8 SLC8A1 SLCO4A1 SLIT2 SMG1 SORBS1 SORBS2 SOX10 SOX11 SOX2 SOX9 SPOCK2 SPP1 SPRED2 SPTBN1 SPTLC2 SRC SRPK3 SRRM4 SRSF10 SRSF7 STAT3 STX1A STXBP3 SUFU SULT1A1 SYNE1 SYP SYT1 SYT2 SYTL2 TAC1 TAOK3 TCF4 TCF7L2 TEAD1 TENM4 TGFB3 TGFBR2 TGM2 THBD THBS3 TIA1 TIE1 TJP2 TLE3 TLR2 TP53BP2 TPM1 TPPP3 TRIM8 TRPS1 TSHB TTC3 TXNDC11 UAP1 UBE3A UBXN1 UCHL1 UCHL3 UGCG UMPS UQCRB USP14 USP3 USP7 USP9X UTRN VAV3 WASF2 XRN1 YBX3 YWHAE YWHAG ZDHHC17 ZEB1 ZEB2 ZFHX3 ZFP36 ZFP36L2 ZIC3 ZMIZ1 ZNHIT3 ZNRF1
Column: pone.0082435.s005.xlsx-EtOH_Responsive_GeneOntolo-Unnamed_12

Genes (508): AACS ABCD3 ADCY4 ADIPOR2 AKT1S1 AKT3 AMBRA1 ANK2 ANKRD17 ANO8 APOLD1 APP APPBP2 AQP11 AQP4 AR ARF6 ARHGEF1 ARHGEF10 ARIH1 ARL4A ARNT2 ATCAY ATE1 ATF2 ATF7 ATL3 ATM ATP1A2 ATP1B1 ATP2B1 ATP5MF ATRX ATXN1 AXIN2 B2M BACE1 BARHL1 BAZ1B BCL2 BCL6 BDNF BICD2 BPNT2 BRD4 BTG1 BTG2 CAB39L CACNA1A CACNA1C CACNA2D1 CACNA2D2 CACNB1 CACNB2 CACNB4 CACNG3 CADM3 CALM3 CAMK2A CAMKK2 CAPRIN1 CAPZA2 CASK CAT CAVIN2 CBL CBLB CBLL1 CCBE1 CCN2 CCND1 CCND2 CCNL1 CD24 CD247 CD80 CDC14B CDC23 CDC73 CDH10 CDH11 CDH7 CDK12 CDK14 CDKN1A CEBPB CEBPD CEND1 CERS1 CERT1 CHD2 CHL1 CHM CHN2 CILK1 CIT CLASP2 CLDN5 CLTA CLTC CNBP CNKSR3 CNOT3 CNOT4 COBL COL1A1 COPA COX10 COX15 CPEB1 CPSF7 CPT1A CPT2 CREB1 CRHR1 CRLF1 CRYAB CSF1R CSNK2A1 CSTF2 CSTF3 CTNNA2 CTNND2 CXCL14 DCC DCLK1 DGKZ DKK3 DLC1 DLG4 DLL3 DMD DMTF1 DNAJA2 DNAJC5 DNAJC6 DNM3 DOCK1 DOCK4 DSTN DUSP6 DYNC1LI1 ECHS1 EDA2R EDN3 EFNA5 EFNB1 EFNB2 EIF3E EIF4EBP1 EIF4G1 ELAVL1 ELOVL1 ENTPD4 EPAS1 EPHA4 EPHA5 EPS8 ERBB4 ERBIN ERRFI1 ESCO1 ETV5 EXOC4 EXOC5 EXOC6B F2R F3 FAR1 FGF14 FKBP8 FLNB FLT1 FOXP2 FRZB FSHB FXR2 FXYD2 GAB1 GABRA2 GABRA5 GABRG3 GAL GALC GAS1 GCLC GFAP GGA2 GH1 GHR GHRHR GJA1 GJE1 GLRB GLRX3 GNAQ GNB1 GOPC GPC3 GPC6 GPD2 GPI GPR12 GRIA1 GRIA3 GRIA4 GRID2 GRIK2 GRIP1 GRK5 GRM3 GSK3B GSN HADHB HBA2 HCRT HDAC2 HDAC5 HDAC9 HES5 HFE HIF1A HIPK3 HMGB1 HMOX1 HNRNPDL HNRNPR HRH3 HSP90B1 HSPE1 ID4 IDS IGF2 IL6ST INSIG2 IRAG1 ITPR1 ITSN1 JAK1 JARID2 JUN JUP KCNA1 KCNA3 KCNAB2 KCNB1 KCND2 KCNIP2 KCNJ10 KCNMA1 KCNQ1 KHDRBS1 KIF5B KIF5C KIRREL3 KITLG KLF12 KLF3 KLF7 KLF9 KMT2A KPNB1 KRIT1 LAMB2 LARGE1 LCN2 LEF1 LGI3 LHB LHX3 LMAN1 LPCAT1 LRRC4C LRWD1 LTN1 LY6E MAGI2 MANF MAP2K7 MAP3K11 MAP3K7 MAPK10 MAPK8 MAPK8IP1 MAPT MBNL2 MCHR1 MED1 MGAT2 MID1 MNT MORF4L1 MYCN MYO1D NBEA NCALD NDEL1 NDNF NDRG1 NEDD4 NFIA NFKBIA NHERF1 NHLH2 NISCH NKX2-2 NOTCH1 NOTCH4 NR2F6 NR4A2 NRAP NRCAM NRXN1 NSD2 NTRK2 NUCLEOLIN NUP42 OGA OGT OPA1 OPHN1 PACS1 PACSIN1 PAFAH1B1 PARVB PBX1 PCSK2 PDE10A PDE4D PDLIM5 PDLIM7 PDPK1 PDXK PEX19 PEX5 PEX5L PFDN1 PFN1 PHACTR4 PHF21A PHIP PIAS1 PIK3R1 PIKFYVE PINX1 PKIA PLAGL2 PLP1 PLPP3 PLPPR4 PNISR PNPLA2 PNRC2 POLD1 POMC POU2F1 POU3F1 PPARA PPP1R12B PPP1R2 PPP1R9A PRDM2 PRDX1 PRICKLE1 PRICKLE2 PRKAG1 PRKCB PRKCE PRL PROM1 PRRX1 PSMC4 PTCH1 PTEN PTGS1 PTK2 PTPRB PTPRF PTPRN2 PURB QKI RAB14 RAB23 RAB3GAP2 RAD23A RAD23B RAPGEF3 RAPGEF4 RBBP4 RBM39 RCAN2 RGCC RGS4 RGS7 RIMS2 RIOX1 RNF14 RNF20 ROCK1 RORA RORB RPS6 RPS6KB1 RTN4 RXRA RYR3 SALL1 SALL2 SBK1 SCARB1 SCHIP1 SCN8A SCP2 SFRP1 SGIP1 SGK3 SH2B2 SH3KBP1 SLC12A5 SLC12A6 SLC17A6 SLC19A2 SLC1A3 SLC23A2 SLC24A2 SLC25A13 SLC2A1 SLC43A2 SLC4A4 SLC6A4 SLC6A5 SLC6A6 SLC7A8 SLC8A1 SLIT2 SLIT3 SMG6 SOD2 SORBS1 SOX10 SOX2 SOX9 SPOCK2 SPP1 SPRED2 SPTBN1 SPTLC2 SRC SRSF2 SRSF7 STAT3 STON1 STRN STX1A STX6 STXBP3 SUFU SYNE1 SYP TAC3 TAF1 TBC1D8B TBL1X TCF4 TCF7L2 TENM4 TERF2 TESC TGFB3 TGFBR2 TIE1 TK2 TLN1 TLR2 TNIK TPH2 TPM1 TRIM8 TRIM9 TRPS1 TTC3 TXNDC12 TXNRD3 TYROBP UBE3A UBXN1 UCHL1 UGCG USP14 UTRN VAMP2 VIT WASF2 WWC1 XAB2 YBX1 YBX3 YWHAE YWHAG ZBTB16 ZDHHC13 ZDHHC17 ZEB2 ZFYVE28 ZIC3 ZMIZ1 ZNHIT3 ZNRF1
Column: pone.0082435.s005.xlsx-EtOH_Responsive_GeneOntolo-Unnamed_13

Genes (470): ABCC4 ABCD3 ACAP3 ACSL1 ADAMTS20 ADAP2 ADGRG1 ADIPOR2 AHI1 AK3 AKAP10 AKT3 ANK2 ANKRD17 ANXA5 APOLD1 AQP11 AR ARF6 ARHGAP26 ARHGEF1 ARHGEF9 ARNT2 ATE1 ATF2 ATF4 ATL3 ATN1 ATP1A2 ATP1B1 ATP1B2 ATP2B1 ATP2C1 ATXN1 ATXN7L3 AXIN2 BACE1 BAD BCL11B BCL6 BCL9 BDNF BMF BRD2 BTG1 BTG2 CA4 CACNA1A CACNA1C CACNA2D1 CACNA2D2 CACNB1 CACNB2 CACNB4 CALM3 CAMK2A CAMK4 CAMKK2 CANX CAPRIN1 CAPZA2 CARHSP1 CASK CASQ1 CAT CBL CBLB CBLL1 CBX5 CCBE1 CCN2 CCND2 CCNY CD24 CDC14B CDC23 CDH11 CDH6 CDH7 CDKN1A CEBPB CEBPD CELF1 CGA CHD2 CHL1 CIT CLASP2 CLDN23 CLDN5 CLGN CLINT1 CLTA CLTC CNOT3 CNOT4 CNTFR CNTNAP2 COBL COL13A1 COL1A1 COL8A1 COL9A3 COPE CPEB1 CPT1A CREB1 CRHR1 CRLF1 CRYAB CSTF2 CTNNA2 CTNND2 CXADR CYP1B1 DCC DCLK1 DCPS DDR1 DGCR8 DICER1 DLG4 DLGAP3 DLL3 DMD DNAJC5 DNAJC6 DNM1L DR1 DST DUSP6 DYNC1LI1 DYRK1A EDA2R EDN3 EFNB1 EIF4EBP1 ELAVL1 ENAH EPAS1 EPS8 ERBB4 ERBIN ERRFI1 ETV5 ETV6 EXT1 EZR F2R F3 FEZ1 FGFRL1 FIGN FLNB FLT1 FMN2 FOXN3 FOXO1 FOXP2 FRZB FSHB GAB1 GABRA1 GABRA2 GABRA4 GAL GALC GAS1 GCLC GHR GHRHR GJA1 GLRB GLRX3 GNAO1 GNAQ GNPDA2 GOPC GPC3 GPC6 GPD2 GPR12 GPSM2 GRIA1 GRIA4 GRID2 GRIK2 GRIP1 GSK3B GSN HADHB HAUS2 HBA2 HCRT HDAC2 HDAC5 HDAC9 HES5 HIF1A HIF3A HLA-DQA1 HMGB1 HMGB2 HNRNPR HOPX HRH3 HSPA1A HSPE1 ID4 IDS IGF1R IL1RAPL1 INSIG2 IRAG1 ISL1 ISLR2 ITGAV ITGB8 ITPR1 ITSN1 JARID2 JUN JUP KCNA1 KCNA3 KCNAB2 KCNB1 KCNC1 KCND2 KCNIP2 KCNJ10 KCNJ9 KCNMA1 KCNQ1 KLF15 KMT2A KPNB1 LAMB2 LAMP2 LCN2 LEF1 LIMS1 LIPE LSM11 LYNX1 MAGI2 MAP2K4 MAP2K7 MAP3K7 MAPK10 MAPK8 MAPK8IP1 MAPT MED1 MERTK MGAT2 MMAB MORF4L1 MTDH MYCN MYL9 MYO9A NAB1 NBR1 NCALD NCAM1 NDNF NEDD4 NFIA NFKBIA NHERF1 NOTCH1 NOTCH4 NR2F1 NR2F2 NR2F6 NR3C1 NR4A2 NRCAM NRXN1 NRXN3 NSD2 NTMT1 NTRK2 NUP42 OGA OPHN1 OXA1L PABPN1 PAFAH1B1 PBX1 PCDHB9 PCSK1 PCSK2 PDE4D PEG3 PEX19 PEX5 PEX5L PFDN1 PFN1 PHACTR3 PHACTR4 PHIP PIAS1 PIK3R1 PIKFYVE PIP4K2C PKIA PLCG1 PLCL1 PLP1 PLPP3 PNISR PNPLA2 POLD2 POU2F1 POU3F1 POU3F2 PPARA PPIG PPP1R1A PPP6R3 PRDX1 PREPL PRICKLE2 PRKAG1 PRKCB PRKCE PRKCH PRL PRPF40A PSMC6 PTCH1 PTEN PTK2 PTPRF QKI RAB11FIP4 RAB14 RAB23 RAD23B RANBP2 RASSF1 RBFOX2 RBM28 RBM3 RBM39 RBM5 RBMS1 RERE RGCC RGS5 RHOU RNF14 RNF20 ROCK1 RORA RORB ROS1 RPGRIP1 RTN4 RXRA RYR3 SALL1 SCARB1 SCN8A SDHA SEC24C SERP1 SERPINH1 SF3B5 SFRP1 SGIP1 SH2B2 SH3KBP1 SHC3 SLC12A5 SLC17A6 SLC19A2 SLC1A3 SLC23A2 SLC24A2 SLC25A13 SLC29A3 SLC2A4 SLC4A4 SLC4A7 SLC6A4 SLC6A6 SLC7A5 SLC8A1 SLCO4A1 SLIT2 SLIT3 SMARCAD1 SOD2 SORBS1 SOX10 SOX2 SOX9 SPOCK2 SPP1 SPRED2 SPRY4 SPTBN1 SPTLC2 SRC SRSF2 SRSF7 SSBP2 STAT3 STX1A STX6 SUFU SYNGR3 SYP SYT1 SYT11 SYT2 TAOK3 TBC1D5 TCF4 TCF7L2 TEKT4 TF TGFBR2 TGFBR3 TGM2 THBD THOC7 TJP2 TLE3 TLL1 TLR2 TMSB10 TNIK TNKS2 TOB2 TP53BP2 TPH2 TPM1 TRIM9 TRPS1 TSHB TSPAN2 TTC19 UBE3A UBXN1 UCHL1 UCHL3 UQCR10 USP14 USP3 UTRN VAMP2 VEZF1 VLDLR WASF2 WWOX XRN1 YBX1 YBX3 YWHAE ZBTB16 ZDHHC13 ZEB2 ZFP36 ZMIZ1 ZNRF1
Column: pone.0082435.s005.xlsx-EtOH_Responsive_GeneOntolo-Unnamed_14

Genes (419): ABCC4 ABCD3 ABCE1 ABI3BP ADAMTS4 ADIPOR2 AHI1 AKT3 AMBRA1 AP3B2 APPBP2 APRT AQR AR ARHGEF10 ARNT2 ATCAY ATE1 ATF2 ATN1 ATP2B1 ATP5F1D ATP6V0A4 ATXN1 B2M B3GAT1 BACE1 BAD BCL2 BCL6 BDNF BICD2 BPNT2 BRD2 BTG2 C2CD3 CA2 CACNA1A CACNA2D1 CACNA2D2 CACNB2 CACNB4 CACNG3 CACNG4 CADM2 CALM3 CAMK2A CAMK4 CANX CAPZA2 CASK CASQ1 CAT CBL CCBE1 CCN2 CCND1 CD24 CDH6 CDH7 CDK12 CDK14 CDKN1A CEBPB CEBPD CERT1 CGA CHD2 CHL1 CHM CHN2 CISD2 CIT CLASP2 CLDN5 CLTC CNBP CNTFR CNTNAP2 COL1A1 COPA CPT1A CPT2 CREB1 CRHR1 CRLF1 CRYAB CSF1R CTNNA2 CTNND2 CTR9 CYP1B1 DCC DDAH1 DDC DDR1 DGKZ DICER1 DLC1 DLL3 DMD DNAJC5 DNAJC6 DNM1L DST DSTN DUSP6 DYRK1A EDA2R EDIL3 EDN3 EFNA2 EFNB1 EFNB2 EIF4G1 ELAVL1 ELOVL6 ENAH EPAS1 EPHA4 EPHA5 EPS8 ERBB4 ERBIN ERMN ERN1 ERRFI1 ETS1 ETV5 EXOC4 EXOC6B EXT1 EZR F2R F3 FGF14 FKBP8 FLNB FLT1 FOXO1 FOXP2 FRZB FUT8 FUT9 FXYD2 FZD2 GABRA5 GABRD GADD45G GAL GALNT15 GALNT2 GAS1 GFAP GFRA2 GH1 GHR GJA1 GJB1 GLRB GMPR GNA13 GNAO1 GNAQ GPC3 GPC6 GPR12 GPSM2 GRIA3 GRIA4 GRID2 GRIK2 GRIP1 GSK3B GSN GTF2F2 HADHB HDAC2 HDAC5 HDAC9 HEXIM1 HFE HIF3A HIPK3 HMGB1 HMOX1 HNRNPR HOPX HS2ST1 HSF1 HSP90B1 HSPA1B ID4 IDS IL6ST ING5 ISL1 ISLR2 ITGB8 ITPR1 JUN KCNA1 KCNAB2 KCNB1 KCNC1 KCND2 KCNIP2 KCNJ10 KCNMA1 KCNQ1 KCTD5 KLF9 KRIT1 LEF1 LHX3 LIMS2 LIPE LMAN1 LMNB1 LMO4 LPIN2 LRRC4C LTN1 MANF MAP2K4 MAP2K7 MAP3K7 MAPK10 MAPK8 MAPK8IP1 MBP MED1 MERTK MRPS11 MYCN MYO9A NAB1 NCAM1 NEDD4 NFKBIA NHERF1 NISCH NOTCH1 NOTCH4 NR2F1 NR2F2 NR2F6 NR3C1 NRAP NRCAM NRXN1 NRXN3 NSD2 NTMT1 NUDT7 OGA OPN3 PABPN1 PACSIN1 PAFAH1B1 PAIP1 PBRM1 PCSK1 PDE10A PDE4B PDE4DIP PDK1 PDLIM5 PDS5B PEAK1 PEX19 PEX5 PEX5L PHACTR4 PHIP PHKB PIK3R1 PLP1 PLPP3 PLTP PNPLA2 POLB POLD1 POMC POU3F2 PPARA PPP1R9A PPP6R1 PRDX1 PRDX4 PREPL PRICKLE1 PRICKLE2 PRKCB PRKCE PRRX1 PSMC6 PSPC1 PTCH1 PTEN PTGS1 PTK2 PTPRF PTPRG PTPRS PUM1 PURB QKI RAB14 RAB23 RAD21 RANBP2 RAPGEF4 RASD1 RBM5 RFX4 RIMS2 ROCK1 RORA RPGRIP1 RPL17 RPS6 RSPH6A RTN4 RXRA RYR3 SALL1 SCARB1 SCN8A SCP2 SCYL3 SDC2 SDHA SERP1 SFRP1 SH2B2 SHC3 SLC10A1 SLC1A3 SLC23A2 SLC25A13 SLC2A1 SLC2A4 SLC4A4 SLC4A7 SLC6A4 SLC6A6 SLC7A8 SLC8A1 SLCO1C1 SMARCA2 SMPD2 SOD2 SORBS1 SOX2 SOX9 SPP1 SRP54 SRRM1 SRSF10 SRSF11 SRSF2 SRSF7 SSBP2 ST13 STARD5 STAT3 STK38 STX1A SUFU SULF2 SYNE1 SYNGR3 SYT1 SYT11 TAC1 TAF1 TBC1D15 TCF7L2 TGFB3 TGFBR2 TGFBR3 TGM2 THBS3 THOC7 TIE1 TLN1 TLR2 TOB2 TP53BP2 TPM1 TRIM9 TRPM3 TRPM7 TRPS1 TTBK2 TTR TXNIP TXNRD1 TYROBP UBE3A USP14 USP9X UTRN VAMP1 VAMP2 VIT VLDLR WASF2 WWOX YBX1 YBX3 ZBTB16 ZDHHC13 ZEB2 ZFP36 ZIC1 ZNF106 ZNRF1
Column: pone.0082435.s005.xlsx-EtOH_Responsive_GeneOntolo-Unnamed_15

Genes (396): ABCC5 ABCD3 ADGRG1 AKT1S1 APPBP2 ATE1 ATF2 ATP1B2 ATXN1 B2M BAD BBS9 BCL9 BDNF BRD2 BRD4 C1QA CA4 CACNA1A CACNA1C CACNA2D1 CACNA2D2 CACNB1 CACNB2 CACNB4 CACNG3 CACNG5 CADM2 CALM3 CAMK2A CAMK4 CANX CAPRIN1 CAPZA2 CASK CASQ1 CBL CCBE1 CCN1 CCN2 CCND2 CCNY CD24 CD9 CDH6 CDKN1A CEBPB CEBPD CERT1 CHL1 CILK1 CIT CLASP2 CLINT1 CNKSR3 CNOT3 CNTNAP2 COL13A1 COL1A1 COPA COPE CPSF7 CPT1A CPT2 CRCP CREB1 CRHR1 CRLF1 CRYAB CSNK1G3 CTHRC1 CTNND2 CXXC1 DBP DCC DDR1 DLC1 DLG4 DLGAP3 DMD DNAJA2 DNAJC6 DNM1L DNM3 DSP DST DUSP6 DYNC1LI1 DYRK1A EDA2R EDN3 EFNB1 EIF2AK4 EIF4G1 ELAVL1 ELAVL4 ELF1 ENAH EPAS1 EPB41L3 EPHA5 ERBB4 ERMN ERN1 ERRFI1 ETV5 EXOC5 EYA3 EZR F2R F3 FAM53A FGFRL1 FIGN FKBP15 FLNB FNDC3A FOXO1 FOXP2 FRZB FSHB GAB1 GABRA1 GABRD GADD45G GAL GALC GAS1 GFAP GFRA2 GGA2 GH1 GHR GHRHR GJA1 GLRB GNA12 GNA13 GNAO1 GNAQ GOPC GPC3 GPR12 GRB14 GRIA1 GRIA4 GRID2 GRIK2 GRM3 GSK3B GTPBP4 H2AZ1 HAUS2 HCRT HDAC2 HDAC5 HDAC9 HEBP1 HES5 HEXIM1 HFE HIF1A HMGB1 HMGB2 HMOX1 HOOK1 HOPX HRH3 HS2ST1 ID4 IDS IGF1R IL1RAPL1 ISL1 ISLR2 ITGB8 ITPR1 ITSN1 JARID2 JUN JUP KCNA1 KCNB1 KCNC1 KCNIP2 KCNJ10 KCNMA1 KCNQ1 KCTD5 KHDRBS1 KIF1B KIF2A KLF15 KPNA1 KRT12 LAMP2 LASP1 LEF1 LGI3 LHX3 LIMK1 LIMS2 LIPE LPCAT1 LRWD1 LTN1 MAP2K4 MAP2K7 MAP3K7 MAP4K4 MAP6D1 MAPK10 MAPK8 MCHR1 MED1 MRPL34 MRPS23 MTSS1 MYCN NBEA NCAM1 NEDD4 NHERF1 NHERF2 NISCH NOTCH1 NOTCH4 NPEPPS NR2F1 NR3C1 NRXN1 NSD2 NUP42 OGA OPHN1 PABPN1 PAFAH1B1 PBX1 PBXIP1 PCSK1 PCSK2 PEX19 PEX5 PEX5L PIAS1 PIK3R1 PIP4K2C PLA2G12A PLP1 PNMA1 POMC POU3F1 POU3F2 POU3F3 PPARA PPP1R9A PRICKLE2 PRKAG1 PRKCB PRKG2 PRL PRPF40A PRRX1 PTCH1 PTEN PTGS1 PTK2 PTK6 PTPRD PTPRG PTPRN2 PTPRS PURB QKI RAB14 RAB23 RAB5B RAC2 RAD23B RAP1GDS1 RAPGEF6 RBBP4 RBCK1 RBM39 RBM5 RCAN2 RGS4 RGS5 RNF20 ROCK1 RTN4 RXRA RYR3 SALL1 SALL2 SCARB1 SCN8A SEC11C SERP1 SFRP1 SH2B2 SLC17A6 SLC19A2 SLC1A3 SLC23A2 SLC24A2 SLC25A13 SLC25A17 SLC38A1 SLC6A6 SLC7A14 SLC7A5 SLC8A1 SLCO4A1 SLIT2 SLIT3 SMG6 SNRPD1 SOD2 SORBS1 SOX10 SOX2 SOX9 SPP1 SPTBN1 SRC SRPK2 SRRM1 SRSF10 SRSF2 STAT3 STRN STX1A STXBP3 STXBP5 SUFU SYNE1 SYP SYT1 SYT11 SYT2 SYTL2 TAC1 TAF1 TAOK3 TBC1D5 TBL1X TEAD1 TENM4 TESC TGFB3 TGFBR2 TGM2 THBS3 THOC7 TIMM44 TLR2 TNKS2 TNNT1 TOB2 TOM1L1 TP53INP1 TPH2 TPM1 TRAPPC6A TRPM7 TRPS1 TSHB TSHZ3 TTBK2 TTC3 TXNRD1 UCHL1 UTRN VAMP2 VAV3 VEZF1 VIT VLDLR WASF2 WIPF3 WWOX XRN1 YBX3 ZBTB16 ZDHHC13 ZEB1 ZEB2 ZFP36 ZFP36L2 ZIC1 ZMIZ1 ZNF106 ZNF592 ZNRF1 ZRANB1
Column: pone.0082435.s005.xlsx-EtOH_Responsive_GeneOntolo-Unnamed_16

Genes (375): ABCC4 ABCD3 ADAMTS4 ADCY4 ADIPOR2 AHI1 AKT3 AP3B2 ARHGAP26 ARHGEF9 ARL4A ARL8B ATCAY ATE1 ATF2 ATP1B2 ATXN1 AZIN1 B2M BACE1 BBS9 BMF BPNT2 CA2 CACNA1A CACNA2D1 CACNA2D2 CACNB2 CACNB4 CACNG4 CADM2 CALM3 CANX CAPZA2 CASQ1 CBL CBLB CBX5 CCBE1 CCN2 CDC23 CDC42BPB CDKN1A CEBPB CELF2 CGA CHL1 CISD2 CIT CLASP2 CLDN5 CNBP CNOT3 CNTFR COL13A1 COL1A1 COL8A1 COPE CPEB1 CPEB2 CPSF7 CPT2 CREB1 CRHR1 CTNND2 CTR9 CXXC1 DBP DCC DGKH DGKZ DICER1 DLC1 DLG4 DMD DMTF1 DNAJA1 DNAJC5 DNM1L DSP DST EBF1 EDA2R EDN3 EFNB1 EFNB2 EGFL7 EIF4EBP1 ENAH ENDOG EPAS1 EPHA4 EPHA7 ERBB4 EXOC4 EZR F2R F3 FAM53A FEZ1 FGF14 FIGN FKBP15 FLI1 FLNB FLT1 FOXO1 FOXP2 FZD2 GAB1 GABRA5 GAL GAS1 GFAP GH1 GHR GHRHR GJE1 GLRB GLRX3 GNA13 GNAO1 GNAQ GNB1 GPC3 GPC6 GPD2 GPR12 GPSM1 GRIA1 GRIA3 GRIA4 GRID2 GRIK2 GSK3B GSN GSTZ1 GTPBP4 HADHB HDAC2 HDAC5 HDAC9 HES5 HFE HIF1A HIPK3 HMGB1 HMGB2 HMOX1 HNRNPDL HRH3 HSF1 HSP90B1 HSPA1A IDS INSIG2 ISL1 ITGB8 ITPR1 JARID2 JUN JUP KCNA1 KCNAB2 KCNB1 KCND2 KCNJ10 KCNK3 KCNMA1 KCNQ1 KCTD3 KCTD5 KDM4A KITLG KLF15 KLF3 KLF4 KRIT1 LAMB2 LASP1 LCP1 LEF1 LGI3 LIMS1 LMNB1 LRRC4C LRWD1 LTN1 MALT1 MAP2K4 MAP2K7 MAPK10 MAPK8 MAPK8IP1 MCHR1 MED1 MYCN MYSM1 NBEA NCALD NCAM1 NCOA2 NDNF NDRG1 NEDD4 NFIA NHERF1 NHERF2 NOTCH1 NOTCH4 NR2F2 NR4A2 NRG3 NRXN1 NRXN3 NSD2 NUP205 NUP42 OGA PABPN1 PACS1 PAFAH1B1 PAIP1 PAN3 PCSK1 PCSK2 PDE4D PDLIM5 PDLIM7 PEX19 PEX5 PEX5L PHKB PIK3R1 PKIA PLP1 PLPP3 PLPPR4 PNPLA2 POLD1 POMC POU3F2 PPARA PPIG PPP1R12B PPP6R3 PRKCB PRKCE PRRX1 PSMA7 PTCH1 PTEN PTGS1 PTK2 PTPRB PTPRN2 PURB QKI RAB23 RAB27B RAC2 RAD21 RAD23B RAMP3 RANBP2 RAPGEF6 RASD1 RBMS1 RCAN2 RFX4 RGS16 RGS20 RHOU RIMS2 RLBP1 RNF14 ROCK1 RORA RORB RXRA SALL1 SALL2 SBK1 SCARB1 SCN8A SCPEP1 SEC11C SERP1 SERPINH1 SFRP1 SGIP1 SH3BGR SIN3B SLC10A1 SLC12A5 SLC19A2 SLC1A3 SLC23A2 SLC25A13 SLC2A1 SLC2A4 SLC38A1 SLC4A4 SLC6A4 SLC7A14 SLIT2 SLIT3 SNRPD1 SNTG1 SOD2 SORBS1 SOX10 SOX11 SOX2 SOX4 SOX9 SPP1 SPRED2 SPRY4 SPTLC2 SRC SRRM1 SRSF10 SRSF2 STAT3 STEEP1 STRN STX1A SYNE1 SYT1 TAC1 TAOK3 TBL1X TCF7L2 TEAD1 TEF TEKT4 TENM4 TF TGFB3 TGFBR2 TIA1 TIE1 TIMM44 TK2 TLN1 TMSB10 TNIK TNKS2 TNNT1 TPH2 TRIM2 TRPM7 TRPS1 TTBK2 TTR TUSC3 TWF1 TXNIP TYROBP UBA6 UGCG VAMP1 VAMP2 VAV3 VEZF1 VRK1 WASF2 WWOX XRN1 YWHAE ZBTB16 ZEB1 ZEB2 ZNF592
Column: pone.0082435.s005.xlsx-EtOH_Responsive_GeneOntolo-Unnamed_17

Genes (328): ABCA7 ABCD3 ADCY4 ADGRG1 ADIPOR2 AGAP1 AHI1 AKT3 AMOTL1 ANKRD17 AP3B2 ARHGEF1 ATF2 ATP6V0A4 ATXN1 BBS9 BMP6 BPNT2 C1QA CAB39L CACNA1C CACNA2D1 CACNA2D2 CACNB4 CACNG4 CALM3 CAMKK2 CANX CAPZA2 CASC3 CBL CCBE1 CCN2 CD24 CD9 CDC42BPB CDC73 CDKN1A CELF1 CERS1 CHM CHN2 CILK1 CIT CLASP2 CLTA CNOT4 COL13A1 COL1A1 CPEB1 CREB1 CRHR1 CSF1R CTNNA2 CTNND2 CXCL14 DBP DCC DICER1 DLC1 DLG4 DLGAP3 DLL3 DMD DNAJC5 DNM1L DOCK1 DST EDIL3 EDN3 EFNB1 EFNB2 EGFL7 EIF4EBP1 EIF4G1 ENAH EPHA7 EPS8 ERBB4 ETS1 ETV5 EXT1 EZR F2R FEZ1 FGF14 FGFRL1 FLCN FLI1 FLNB FLT1 FOXO1 FOXP2 FRZB FSHB FZD2 GAB1 GABRD GABRG3 GAL GALC GAS1 GFAP GH1 GHR GHRHR GJB1 GLO1 GLRB GLRX3 GNAQ GNB1 GPC3 GPD2 GPR85 GRIA4 GRID2 GRIK2 GRIP1 GSK3B GSN HCRT HDAC2 HDAC5 HDAC9 HES5 HEXIM1 HFE HIF1A HIPK3 HMGB1 HMOX1 HNRNPK HRH3 HS2ST1 HSPA1A HSPA1B HSPA9 HTR1A IDS IL1RAPL1 IPO7 IRAG1 ISL1 ISLR2 ITGAV ITPR1 ITSN1 JARID2 JUN JUP KCNA1 KCNB1 KCND3 KCNJ10 KCNK3 KCNMA1 KCNQ1 KCTD3 KCTD5 KHDRBS1 KLF15 KLF9 LCP1 LEF1 LHB LHX3 LIMS2 LIPE LMNB1 LRP1B LRRC8A LYNX1 MAP2K4 MAP2K7 MAP4K4 MAPK10 MAPK8 MAPK8IP1 MCHR1 MED1 MYO1D NBEA NCAM1 NCOA2 NET1 NFKBIA NHERF1 NKX2-2 NOTCH1 NR2F2 NR3C1 NR4A2 NRG3 NRXN1 NUP42 OGA PACSIN1 PAIP1 PBX1 PCSK1 PDE10A PEX19 PEX5 PHKB PIK3R1 PKIA PLP1 PLPP3 PNRC2 POLB POU3F1 POU3F2 PPP1R9A PPP6R1 PRDM2 PREPL PRKCB PRL PTCH1 PTEN PTGDS PTGS1 PTK2 PTPRB PTPRF PTPRG PTPRS PTTG1 PURB QKI RAB14 RAB23 RAB27B RAB5B RANBP2 RBBP6 RBCK1 RBM39 RBMS1 RGS16 RGS5 RHOU RIMS2 RNF14 RORA RXRA SALL1 SCN8A SEC24C SERP1 SFRP1 SH2B2 SLC1A3 SLC23A2 SLC24A4 SLC2A1 SLC2A4 SLC38A1 SLC43A2 SLC6A4 SLC6A6 SLC7A5 SLC8A1 SLCO4A1 SMC2 SMG1 SNRPD1 SOD2 SORBS1 SOX11 SOX2 SOX9 SPC25 SPOCK2 SPP1 SPRED2 SPTBN1 SRC SRRM1 SRSF10 SRSF2 SRSF7 STAT3 STK38 STRN STXBP3 SUFU SYT1 SYT11 SYT2 TAF1 TAOK3 TBC1D5 TCF7L2 TEAD1 TEKT4 TESC TF TGFB3 TGFBR2 TIE1 TJP2 TK2 TMIE TNKS2 TP53BP2 TP53INP1 TPH2 TRIP6 TRPS1 TSHB TSHZ3 TTBK2 UBE3A UCHL3 UTRN VAMP1 WWOX YBX3 YWHAG ZBTB16 ZBTB7B ZDHHC13 ZDHHC17 ZEB2 ZIC1 ZNF106
Column: pone.0082435.s005.xlsx-EtOH_Responsive_GeneOntolo-Unnamed_18

Paper: PMC3843713 (part 2 of 3)
